Paper: PMC4537304 (part 2 of 2)
Gene lists read by software from the paper's tables and supplementary files (Rummagene). Names were converted to human gene symbols, whatever the organism studied; row order is not kept.

Column: pone.0134731.s005.xls-Sheet1-Unnamed_56
Genes (1703): A1BG, A2M, AADAT, AASDH, ABCA12, ABCA13, ABCC11, ABCC12, ABCC5, ABCC8, ABCD1, ABCD2, ABCG1, ABHD17B, ABHD18, ABI3BP, ABRAXAS2, ABTB3, ACACB, ACAD8, ACAD9, ACBD4, ACE, ACOT4, ACOXL, ACP5, ACP6, ACSL1, ACSS2, ACTN1, ACTN2, ADAM29, ADAM30, ADAM33, ADAMTS1, ADAMTS14, ADAMTS19, ADAMTS2, ADAMTS8, ADAR, ADCY2, ADCY5, ADGB, ADGRA1, ADGRD1, ADGRE1, ADGRE2, ADGRG2, ADGRG3, ADGRG4, ADGRL2, ADGRL3, ADGRL4, ADGRV1, AEBP1, AEBP2, AFF3, AFMID, AGA, AGO2, AGRN, AGTPBP1, AICDA, AIFM1, AIPL1, AKAP6, AKAP8, AKR1C8, AKT3, ALAD, ALDH1A2, ALDH1L1, ALG13, ALG8, ALOX12B, ALOX15, ALOX5, ALOXE3, ALPK1, ALX4, AMHR2, AMPH, AMTN, AMZ2, ANAPC1, ANAPC2, ANK1, ANK2, ANK3, ANKFY1, ANKHD1-EIF4EBP3, ANKLE1, ANKMY1, ANKRD11, ANKRD17, ANKRD52, ANO2, ANO4, ANO5, ANXA5, AP3B1, AP4B1, APBB3, APC2, APOA4, APOBEC3G, APOH, AR, ARAP3, ARHGAP20, ARHGAP22, ARHGAP26, ARHGAP27, ARHGAP35, ARHGEF12, ARHGEF18, ARID5B, ARL6IP6, ARMC3, ARNT, ARPC1B, ARRB1, ASB14, ASGR1, ASIC3, ASNS, ASZ1, ATAD5, ATG16L1, ATP10D, ATP11C, ATP13A4, ATP2A3, ATP2B2, ATP6V0A2, ATP7B, ATP8B4, ATP9A, ATRN, ATRNL1, ATXN7L2, AUP1, AVEN, AVIL, AVPR1A, AZI2, B3GAT1, B3GNT6, B4GALNT3, B4GALNT4, B4GALT3, BAALC, BARD1, BARHL2, BBOF1, BBS12, BCAS1, BCAS3, BCL11A, BCL9L, BCO2, BEND3, BEND6, BHLHE22, BHMT2, BIN2, BLTP3B, BMAL1, BMPR2, BOD1, BPIFB6, BPTF, BTBD17, BTBD2, BTBD3, BTBD7, BTBD8, C10orf88, C10orf90, C11orf87, C17orf78, C1orf116, C1orf35, C22orf23, C2orf42, C3orf22, C3orf70, C4orf17, CA13, CA5B, CACNA1A, CACNA1B, CACNA1C, CACNA1F, CACNA1G, CACNA1H, CACNA2D1, CACNA2D3, CACNG4, CACTIN, CADM1, CADPS, CAGE1, CALB1, CALD1, CAMK2G, CAMKMT, CAMKV, CAMSAP3, CAPN15, CAPN5, CARD14, CASP12, CASQ2, CBR1, CBY2, CC2D2A, CC2D2B, CCDC116, CCDC120, CCDC159, CCDC170, CCDC185, CCDC62, CCDC69, CCDC77, CCDC80, CCL25, CCN4, CCR10, CCR9, CD300A, CD36, CD47, CD48, CD58, CD70, CD82, CD9, CDA, CDH11, CDH13, CDH17, CDH22, CDH23, CDH8, CDHR5, CDK17, CDK5, CDK5RAP2, CEACAM1, CEACAM19, CECR2, CELF3, CELSR3, CEMIP2, CEP128, CEP170, CEP250, CEP55, CEP68, CES5A, CFAP100, CFAP299, CFAP410, CFAP52, CFAP90, CFH, CGB7, CGNL1, CHD2, CHD5, CHMP6, CHORDC1, CHRNA4, CHRNB1, CHTOP, CIAO2A, CITED4, CKAP5, CLASRP, CLDN5, CLIC6, CLIP2, CLK1, CLK4, CLOCK, CLPB, CLPTM1, CLVS1, CMIP, CMSS1, CMTM2, CMTM4, CMYA5, CNGB1, CNKSR3, CNNM4, CNTLN, CNTN4, CNTN5, CNTN6, CNTNAP4, COG5, COL12A1, COL13A1, COL20A1, COL21A1, COL22A1, COL23A1, COL25A1, COL27A1, COL4A6, COL6A1, COL6A2, COL6A3, COL6A5, COL9A1, COMMD8, COPE, COQ8A, CORIN, CORO1A, CPA6, CPEB2, CPED1, CPNE6, CPO, CPZ, CRACD, CRACR2A, CRB1, CRB3, CREBBP, CRHBP, CRHR1, CROCC, CRTAC1, CRY1, CRYBG2, CS, CSDE1, CSE1L, CSMD1, CSMD3, CSPP1, CSTF2T, CTBP1, CTNNA2, CTNNA3, CTSD, CTSG, CTTNBP2, CTU1, CTU2, CUL9, CXADR, CXCL16, CYB561A3, CYFIP2, CYP27B1, CYP2C9, CYP46A1, CYP8B1, CYTH4, DAB2IP, DACH1, DACT1, DAGLA, DAOA, DAP3, DAPK1, DAPP1, DAZAP1, DBF4B, DBT, DCAF6, DCHS1, DCLK1, DCUN1D2, DDAH2, DDR2, DDX10, DDX19A, DDX25, DDX54, DEFB115, DEFB119, DEGS2, DENND1C, DENND2B, DEPDC7, DGCR8, DGKB, DGKG, DGKH, DGKI, DGKZ, DHODH, DHX29, DHX36, DHX40, DHX9, DIP2A, DIP2C, DIPK1C, DIS3L, DLD, DLGAP1, DMBT1, DMBX1, DNAAF11, DNAAF5, DNAAF9, DNAH1, DNAH10, DNAH11, DNAH14, DNAH2, DNAH3, DNAH7, DNAH8, DNAH9, DNAJC10, DNAJC13, DNAJC3, DNAJC7, DNHD1, DNM1L, DNM2, DNMT1, DOCK1, DOCK10, DOCK3, DOCK5, DOCK6, DOK5, DOP1A, DPH1, DPP6, DPP7, DPYD, DRC7, DSCAM, DSCAML1, DSP, DST, DTNBP1, DYRK1A, DYTN, DZIP3, E2F7, EBF1, EBF3, EDNRB, EDRF1, EEPD1, EGFR, EGLN2, EGR4, EHHADH, EIF2B5, EIF4G1, ELANE, ELAPOR2, ELN, EMB, EML2, EML3, ENAH, ENGASE, ENOX2, ENTPD4, ENTPD5, ENTPD6, ENTREP2, EPB41L1, EPG5, EPHA1, EPHA3, EPPK1, EPRS1, EPS15L1, EPS8L1, EPYC, ERBB2, ERC1, ERC2, ERCC2, ERCC5, ERGIC3, ESCO2, ESYT3, ETFA, EVC, EVC2, EVI5L, EVPL, EVX2, EXOC4, EXOC7, EXTL3, EYS, F13A1, F2, FAM114A1, FAM135A, FAM13A, FAM178B, FAM181B, FAM184B, FAM20B, FAM20C, FAM234A, FAM50B, FAM53A, FAM53B, FAM9B, FAR2, FARSA, FAS, FASTK, FAT1, FAT2, FAT3, FBN1, FBN2, FBXL17, FBXO7, FBXO9, FBXW11, FCER2, FCHO2, FCHSD1, FCHSD2, FCN2, FCN3, FER, FGD4, FGF11, FKBP6, FLG, FLII, FLNA, FLNB, FMN1, FMN2, FMNL2, FMO1, FNDC1, FNDC11, FOXK2, FOXP2, FRAS1, FREM2, FRMD3, FRMPD1, FRMPD2, FRY, FRYL, FSHR, FSTL4, FTHL17, FYB1, FYB2, FYCO1, FZD10, FZD8, FZD9, GABRB1, GABRG1, GABRG3, GAD2, GADD45G, GAL3ST4, GALNT11, GALNT6, GALR3, GANAB, GBX2, GCFC2, GCGR, GCN1, GCNT7, GEMIN4, GET4, GFPT2, GFRAL, GFUS, GIT1, GLI2, GLP1R, GLRA1, GLT1D1, GMCL2, GNA15, GP2, GPAM, GPATCH2L, GPATCH8, GPC1, GPC6, GPD1, GPR141, GPR148, GPR152, GPR158, GPR161, GPR179, GPRC6A, GPT, GPX3, GPX5, GRAMD1A, GRB14, GREB1, GRIK4, GRIN1, GRIN3A, GRIN3B, GRIP2, GRK6, GRM5, GRM6, GRM7, GRM8, GSAP, GSE1, GSG1L, GSN, GYPA, HABP4, HAP1, HAS3, HAUS5, HAUS6, HAVCR1, HBE1, HCK, HDAC9, HDDC2, HDX, HEATR1, HECTD4, HELLS, HELZ, HERC6, HES7, HEY1, HGSNAT, HHIP, HHIPL2, HIF3A, HIRA, HIVEP1, HLA-DPB1, HLA-G, HLCS, HMGCL, HMGCLL1, HMGCS2, HMX2, HOXA1, HOXD8, HPD, HPSE2, HPX, HRNR, HS3ST2, HS3ST4, HS6ST2, HSD11B1L, HSD17B13, HTR1F, HTR4, HTR6, HYAL3, HYDIN, IARS1, ICE1, ICE2, IDUA, IFFO1, IGF1, IGFBP1, IHO1, IKBKE, IL15RA, IL17C, IL17RE, IL1R2, IL7, ILRUN, IMPG2, INCENP, INPP4B, INPP5A, INPP5D, INSYN2A, INTS15, INTS9, IP6K1, IPO4, IRAG1, IRF4, IRS2, IRX1, ITGA1, ITGA4, ITGA5, ITGB4, ITSN1, IYD, JAG1, JAG2, JAKMIP1, JCAD, JMJD1C, JMJD4, JPH1, KARS1, KAT2A, KAT8, KCNA4, KCNB1, KCNH4, KCNH8, KCNJ12, KCNJ2, KCNK4, KCNMB4, KCP, KCTD20, KDELR1, KHNYN, KIAA0930, KIAA1210, KIF15, KIF16B, KIF18A, KIF20A, KIF26A, KIF26B, KIF2A, KIF5A, KLF1, KLHL1, KLHL12, KLHL36, KLK10, KLK8, KNCN, KPNA7, KRT13, KRT14, KRT19, KRT20, KRT35, KRT8, KRT86, KRTAP10-6, KRTAP10-8, KRTAP19-1, KRTAP4-11, KRTAP6-1, KRTAP9-9, KSR1, KSR2, L3MBTL1, L3MBTL4, LAMA1, LAMA2, LAMA3, LAMA5, LAMB2, LAMP2, LAMP5, LARGE2, LARP1, LBH, LCE4A, LCN12, LCN15, LDB2, LEFTY1, LEKR1, LGR6, LHFPL5, LHX4, LIG3, LIMK2, LMAN1, LMCD1, LMNTD2, LMO1, LMO2, LMO4, LMX1A, LOXHD1, LPCAT2, LPCAT4, LPO, LRBA, LRCH1, LRCH3, LRFN4, LRP12, LRP1B, LRPPRC, LRRC4C, LRRC70, LRRIQ1, LRRK1, LRRN1, LRRN4, LRTOMT, LTBP3, LTF, LY6K, LYVE1, LZTS1, MAD1L1, MADD, MAF, MAGEB18, MAGEC3, MAGI1, MAML2, MAP1B, MAP3K2, MAP3K3, MAP3K6, MAP4K2, MAP4K3, MAPK8IP2, MAPKAPK5, MARK3, MASP1, MAST3, MAST4, MATN2, MAZ, MCM3AP, MCTP1, MDGA1, MDH2, MECOM, MED12, MED12L, MED14, MED16, MED17, MED25, MED8, MEGF8, MEI1, MET, METTL6, MFAP2, MFN1, MGAM, MGAT3, MGAT4B, MGAT5, MIA3, MIB1, MICALL2, MIDN, MIMS1, MINK1, MIPOL1, MITF, MKI67, MKNK2, MKS1, MLLT10, MLPH, MMP16, MMP20, MMP24, MMP8, MMS19, MND1, MON1B, MORC3, MPP2, MPP4, MROH6, MROH7, MRPL43, MRPS27, MS4A10, MS4A4A, MSLN, MTA3, MTCL2, MTR, MTRF1, MUC16, MUC2, MUC5B, MUC6, MYC, MYCBP2, MYH1, MYH11, MYH13, MYH14, MYH15, MYH2, MYH6, MYH8, MYL4, MYO10, MYO15A, MYO19, MYO1G, MYO1H, MYO7A, MYO9A, MYOM2, MYT1L, MZT2A, N4BP2L2, NAALAD2, NADK, NADK2, NALCN, NALF1, NARS1, NBAS, NBEA, NBEAL1, NCBP1, NCR1, NDUFB6, NDUFS2, NEDD1, NEIL1, NEIL3, NEK1, NEK10, NEK11, NEK8, NEK9, NELL1, NELL2, NEURL1B, NF2, NFATC2IP, NFATC3, NFE2L1, NFIA, NFIX, NFXL1, NHERF4, NID1, NIF3L1, NINL, NIT2, NKX2-2, NLGN4X, NLRC3, NLRP1, NLRP3, NLRP6, NLRP7, NLRP9, NMU, NOD2, NOTO, NOX4, NPBWR2, NPC1, NPC1L1, NPEPPS, NPHP3, NPLOC4, NPR2, NPY, NR2C1, NRG1, NRIP3, NRP1, NRSN2, NRXN1, NRXN2, NRXN3, NSD1, NSG1, NSMCE1, NSUN5, NSUN7, NTM, NTNG1, NTNG2, NTPCR, NUCLEOLIN, NUGGC, NUP205, NXF3, NXT2, NYAP2, OBSCN, ODAM, OPCML, OPLAH, OR13C3, OR1N2, OR2V2, OR2Y1, OR4A15, OR4C6, OR52H1, OR5AS1, OR5D18, OR8H2, OR8I2, OR9Q1, ORC6, OSBP2, OSBPL2, OSBPL7, OTOF, OTOL1, OTP, OTUD7A, OTX2, OXNAD1, P2RX4, P2RX5, PABPC1L, PABPC4L, PAGE5, PAK1IP1, PALM3, PAM, PANX2, PAPPA, PAQR8, PARD3B, PARP14, PATJ, PAX1, PAXBP1, PBXIP1, PCCA, PCCB, PCDH7, PCDH8, PCDH9, PCDHA2, PCDHA4, PCDHA5, PCDHAC1, PCDHB14, PCDHB3, PCDHB8, PCDHGA6, PCDHGB6, PCDHGC3, PCLO, PCNT, PCNX2, PCOLCE2, PCSK4, PDCD1, PDE4D, PDGFRA, PDHA2, PDK3, PDLIM1, PDZD2, PDZD4, PDZD7, PEAR1, PELP1, PER2, PEX16, PEX5L, PEX6, PFKFB3, PGAP2, PGAP6, PGK2, PGLYRP2, PGM3, PHACTR1, PHF14, PHKB, PHKG2, PHLDB1, PHYHIPL, PIEZO1, PIGT, PIK3C3, PIK3CA, PIK3R6, PIKFYVE, PIP5K1C, PITRM1, PIWIL1, PIWIL4, PKD2L1, PKHD1, PKLR, PKN1, PKN2, PKNOX2, PKP3, PLA2G4E, PLA2G4F, PLA2G6, PLB1, PLCB1, PLCB3, PLCH1, PLCZ1, PLEK, PLEKHA7, PLEKHA8, PLEKHF1, PLEKHG1, PLEKHH2, PLEKHM3, PLSCR3, PLXNA1, PLXNA2, PLXNC1, PLXND1, PMEL, PML, PMPCA, PNLDC1, PNLIP, PNPLA2, PNPLA6, PNPLA7, PODN, POLD1, POLM, POLR1F, POLR3A, POLRMT, POR, POSTN, POT1, PPAN-P2RY11, PPCDC, PPFIA1, PPFIBP1, PPHLN1, PPOX, PPP1R3C, PPP2CA, PPP2R1A, PPP2R2B, PPP4R1, PPP4R3C, PPP6R1, PRAM1, PRB2, PRDM1, PRDM2, PRDM6, PRDM7, PRDM8, PREX1, PREX2, PRKAA1, PRKCB, PRKCG, PRKD1, PRKG2, PRMT7, PRODH2, PROSER1, PROSER3, PRR29, PRRC2A, PRRT1, PRSS12, PRSS53, PSEN2, PSMA1, PSMD11, PSME4, PTCHD4, PTGS1, PTH2R, PTK2B, PTP4A3, PTPN13, PTPRB, PTPRF, PTPRG, PTPRM, PTPRO, PTPRQ, PTPRT, PVRIG, PXDN, PYM1, PZP, QRICH2, QSER1, QSOX1, RAB3C, RAB3GAP2, RABEPK, RABGAP1, RABGAP1L, RAD51D, RADIL, RAE1, RAF1, RALGAPA2, RAP1GAP2, RAPGEF1, RAPGEF2, RAPH1, RASA1, RASA3, RASEF, RASGRF2, RASL10B, RBFOX1, RBM11, RBM15, RBM33, RBM34, RBM47, RBM4B, RBMS1, RBP1, RECK, REEP4, REEP6, REPS1, REXO2, RFX2, RGL1, RGMA, RHBDF2, RHOT2, RIMS1, RIMS2, RIOK2, RNF123, RNF144A, RNF150, RNF152, RNF187, RNF38, RNFT2, RNH1, RNPC3, RNPEPL1, ROBO2, ROBO4, ROGDI, RPA1, RPL10L, RPL13A, RPL21, RPL27, RPL6, RPP14, RPS6KB2, RPS6KC1, RPS8, RPSA2, RSF1, RSPH6A, RTEL1, RUBCN, RUNDC3A, RUSC2, RXFP3, RYBP, RYR1, RYR2, S100B, SACK1B, SACK1H, SAMHD1, SAMSN1, SAT2, SBK2, SBSPON, SCAMP1, SCARF1, SCN10A, SCN5A, SCN9A, SCO1, SCRIB, SCYL1, SDK1, SEC14L3, SEC14L4, SEC24B, SEC63, SECISBP2, SECTM1, SEH1L, SEL1L, SELL, SEMA5B, SEMA6D, SEPTIN4, SEPTIN9, SERPINB13, SERPINF2, SETBP1, SETD1A, SEZ6L, SFMBT1, SFMBT2, SFPQ, SFRP4, SFSWAP, SFTPA2, SFXN4, SGK2, SGMS2, SGSM1, SH3PXD2B, SHANK1, SHANK2, SHC3, SHOC1, SHROOM3, SIGLEC7, SIGLEC9, SIK1, SIRPB2, SIRPD, SIT1, SIX4, SKAP1, SLA2, SLC12A1, SLC12A4, SLC12A5, SLC16A10, SLC16A12, SLC16A13, SLC18A1, SLC1A2, SLC1A7, SLC22A23, SLC22A9, SLC24A4, SLC25A30, SLC25A35, SLC25A37, SLC25A45, SLC27A3, SLC2A13, SLC2A14, SLC31A2, SLC34A3, SLC35F3, SLC35G5, SLC38A6, SLC39A10, SLC41A1, SLC43A1, SLC45A2, SLC4A4, SLC4A8, SLC5A10, SLC6A11, SLC6A14, SLC7A10, SLC8A1, SLC9A3, SLC9C1, SLCO1B3, SLCO4A1, SLCO5A1, SLF1, SLFN12L, SLIT3, SLITRK6, SLN, SLURP1, SLX4IP, SMARCA2, SMARCAL1, SMARCD3, SMC1A, SMC3, SMG1, SMG8, SMIM43, SMPD4, SMTNL1, SMYD5, SND1, SNX22, SNX8, SORCS1, SOX1, SOX14, SOX5, SOX7, SPACA3, SPAG17, SPAG4, SPARC, SPATA31G1, SPDYC, SPHK1, SPIN4, SPINT3, SPMIP7, SPNS2, SPRING1, SPRR2G, SPTA1, SPTAN1, SPTB, SPTBN2, SRD5A3, SRL, SRPK1, SRRM1, SSTR1, ST6GALNAC6, ST7, STAC, STAT3, STAT6, STC1, STIMATE, STK24, STK3, STK31, STK33, STRC, STT3B, STX10, STX18, STXBP2, SUGCT, SVEP1, SYCE1L, SYDE1, SYDE2, SYNJ2, SYNPO, SYT4, SYT6, SZT2, TAB1, TACC1, TAS1R1, TBC1D10B, TBC1D14, TBC1D9B, TBCD, TBX19, TBX5, TBXA2R, TCHHL1, TCL1B, TCTN2, TDO2, TDRD6, TECRL, TEKTL1, TELO2, TENM2, TENM4, TEP1, TERB1, TET1, TEX55, TFEB, TG, TGDS, TGFBI, TGM6, THBS4, THOP1, THPO, THRAP3, THRB, THSD7A, THSD7B, TIA1, TIAM1, TJAP1, TLE1, TLE2, TLE3, TLL2, TMED8, TMEM107, TMEM131, TMEM132A, TMEM132E, TMEM134, TMEM181, TMEM192, TMEM198, TMEM204, TMEM258, TMEM51, TMEM63B, TMEM63C, TMOD4, TMPRSS15, TMPRSS9, TMX3, TNNT3, TNRC18, TNRC6A, TNS1, TOMM22, TOP2A, TOR4A, TP53, TP63, TPCN2, TPD52L1, TPGS2, TPM2, TRA2B, TRAF6, TRAF7, TRAK1, TRANK1, TRAPPC11, TRAPPC9, TREML4, TRHDE, TRIM16, TRIM41, TRIM42, TRIM50, TRIM56, TRIM6-TRIM34, TRMT2B, TRPA1, TRPC1, TRPC7, TRPM1, TRPM2, TRPM3, TRPT1, TRPV4, TSEN54, TSLIG3A, TSPAN11, TSPEAR, TTC17, TTC23L, TTC38, TTC39A, TTC7B, TTLL12, TTN, TTYH3, TUB, TUBD1, TUBE1, TUBGCP2, TUSC3, TXNDC15, TXNRD1, TXNRD3, UACA, UBASH3A, UBE3C, UBE4A, UBN1, UBN2, UBR4, UBR5, UGT1A8, ULK1, UMODL1, UNC13A, UNC5B, UNC5D, UNC80, UPP2, UQCRC1, UROC1, USH1C, USH2A, USP15, USP32, USP43, USP48, UTP14C, UTP20, VAC14, VASH1, VAT1L, VCPIP1, VMA21, VPS33B, VPS37C, VPS8, VPS9D1, VWA5B1, VWA5B2, VWA8, VWDE, VWF, WDFY3, WDR11, WDR17, WDR19, WDR26, WDR33, WDR44, WDR59, WDR7, WDR89, WFDC11, WHRN, WNT7B, WSCD2, WWP1, XIRP1, XPNPEP2, XPO1, XRN1, YTHDC2, ZAN, ZAR1L, ZBTB41, ZBTB46, ZBTB7A, ZCCHC14, ZCCHC8, ZCWPW2, ZDHHC13, ZDHHC14, ZEB1, ZEB2, ZFAND3, ZFAT, ZFHX3, ZFHX4, ZFP28, ZFP64, ZFP69B, ZFPL1, ZGPAT, ZIC1, ZIC3, ZKSCAN2, ZKSCAN7, ZMYM3, ZNF101, ZNF141, ZNF174, ZNF175, ZNF189, ZNF208, ZNF268, ZNF280C, ZNF300, ZNF324, ZNF365, ZNF385B, ZNF385D, ZNF414, ZNF419, ZNF426, ZNF469, ZNF521, ZNF536, ZNF548, ZNF563, ZNF569, ZNF595, ZNF596, ZNF606, ZNF610, ZNF623, ZNF679, ZNF680, ZNF717, ZNF718, ZNF737, ZNF773, ZNF816, ZP4, ZPBP, ZPBP2, ZPLD1, ZSCAN26, ZSCAN9, ZXDB, ZXDC, ZZEF1

Column: pone.0134731.s003.xlsx-Sheet1-Unnamed_4
Caption: mutations, including p53 mutation and focal amplifications of PIK3CA, SOX2, NOTCH2, and IGF1R. S1, **S2**  Summary of mutations in adenocarcinoma from the patient with 9 months disease stabilization detected on next generation sequencing.(XLSX)  Click here for additional data file
Genes (21): CDKN1A, CIC, COP1, ERBB2, ERCC4, FGFR4, FLT4, FOXL2, GATA1, IRS2, LATS1, MRE11, NOTCH4, NSD1, PRDM1, RECQL4, SETD2, SHQ1, SOX17, STAG2, TP53

Column: pone.0134731.s002.xlsx-Sheet1-Unnamed_4
Caption: 8 mutations, including p53 mutation and focal amplifications of PIK3CA, SOX2, NOTCH2, and IGF1R. **S1**  Summary of mutations in adenocarcinoma of sorafenib complete responder detected on next generation sequencing.(XLSX)  Click here for additional data file
Genes (17): ARID1A, CDH11, DNMT1, EP300, IRS2, MET, MITF, MYC, NF2, PIK3CA, PPP2R1A, PREX2, PTPRT, SRC, TET1, TP53, TP63
